Paper: PMC9391933
Gene lists read by software from the paper's tables and supplementary files (Rummagene). Names were converted to human gene symbols, whatever the organism studied; row order is not kept.

Column: jir-15-4637.nxml--Unnamed_0; jir-15-4637.nxml--Unnamed_10
Genes (6): FGL1, HSD11B1, IL10, IL17A, IL6, TG
